Paper: PMC10876516
Gene lists read by software from the paper's tables and supplementary files (Rummagene). Names were converted to human gene symbols, whatever the organism studied; row order is not kept.

Column: crc-23-0409.nxml-TABLE_3-Characteristic
Genes (31): PRKDC BRAF APC ASXL1 NRAS CREBBP FLT1 ARID1B SMAD4 NOTCH1 ATM BRCA2 TP53 FAT1 PTPRT GLI2 RNF43 MED12 TCF7L2 KMT2D PTPRS PIK3CA ARID1A RTEL1 PREX2 NOTCH3 AMER1 FBXW7 KRAS FLT3 SOX9
